Paper: PMC9713473 (part 1 of 5)
Source: Rummagene, which extracts columns of genes from supplementary tables. Genes are given as human symbols even where the study used another organism, and not in the table's order.

Column: LSA-2022-01633_TableS10.xlsx-SPCvsSPD-Table_S10_List_of_DTU_genes_between_spermatocyte_vs_round_spermatid_arrest_groups; LSA-2022-01633_TableS10.xlsx-SPCvsSPD-Unnamed_4
Genes (959): ABHD1, ACAT1, ACBD5, ACE, ACOX1, ACR, ACSBG1, ACSBG2, ACSL4, ACSL6, ACSS3, ACTN1, ACYP2, ADAM32, ADGRB1, ADGRB2, ADGRF5, ADPRHL1, ADSS1, AEN, AFF2, AGAP4, AGBL2, AGPAT3, AHCTF1, AHCY, AHRR, AK9, AKAP1, AKAP12, AKAP19, AKAP3, AKAP6, AKT1, ALDH7A1, ALG13, ALKBH2, ALKBH4, ALLC, AMBRA1, AMD1, AMMECR1, AMN1, ANAPC11, ANAPC7, ANKLE2, ANKMY1, ANKRD13A, ANKRD16, ANKRD23, ANKRD30BL, ANKRD54, ANKRD7, ANKS1B, ANO2, ANO4, ANTKMT, AP3B2, AP4B1, APH1B, APPBP2, ARAP1, ARHGAP28, ARHGAP35, ARHGAP8, ARHGEF18, ARHGEF28, ARL16, ARL5A, ARL8A, ARMC10, ARMCX4, ARMCX5, ARPC2, ARRDC3, ASXL1, ATE1, ATG9B, ATL3, ATOSA, ATP1A2, ATP1A3, ATP23, ATP6V0E2, ATPAF1, ATPAF2, ATXN7L1, AURKA, AZI2, AZIN2, B4GALNT3, B9D1, BABAM2, BACH1, BBIP1, BCOR, BDKRB2, BIRC6, BLOC1S2, BLTP1, BOLL, BRD8, BRDT, BRF1, C16orf95, C18orf32, C1QTNF2, C1S, C1orf105, C1orf159, C1orf167, C1orf21, C22orf23, C22orf39, C2orf81, C5orf22, C7, C8orf58, CAB39L, CABLES2, CACHD1, CACNA2D3, CALCOCO2, CALM2, CALML4, CAPNS1, CAPS2, CARHSP1, CASK, CASP7, CASP8AP2, CATSPER1, CATSPERB, CATSPERT, CAVIN3, CBLB, CBS, CC2D1B, CCDC102B, CCDC112, CCDC116, CCDC134, CCDC136, CCDC141, CCDC152, CCDC158, CCDC169, CCDC27, CCDC33, CCDC39, CCDC42, CCDC62, CCDC7, CCDC74A, CCDC74B, CCDC78, CCDC80, CCDC86, CCDC91, CCHCR1, CCNE2, CCT6B, CCZ1, CD226, CD320, CD70, CDC34, CDC42EP3, CDC45, CDC73, CDH19, CDK3, CEBPZ, CEP164, CEP41, CERS3, CFAP206, CFAP20DC, CFAP221, CFAP276, CFAP299, CFAP61, CFAP70, CFAP91, CHD1L, CHD5, CHRNA4, CHST10, CHSY1, CIMAP2, CIT, CKAP2, CLBA1, CLIC1, CLK4, CLPB, CMC2, CMIP, CNBD2, CNKSR2, CNOT10, CNPY1, CNTFR, COA1, COA8, COBL, COG2, COG8, COL11A2, COL1A1, COMP, COMT, COPRS, COPS7B, CORO7, CPA5, CPSF7, CPT1B, CREM, CRYM, CSNK1G1, CSNK2B, CSRNP3, CTNNA1, CTNNA2, CTNNA3, CTPS1, CUL7, CXCL16, CYLD, CYP4F3, DAAM2, DAG1, DALRD3, DBI, DBP, DCAF13, DCUN1D1, DDC, DDX25, DDX31, DEPDC7, DET1, DHRS7B, DHX30, DHX57, DIAPH2, DIAPH3, DIS3L2, DLG2, DLG4, DNAAF1, DNAH17, DNAI4, DNAJA4, DNAJC18, DNHD1, DNM1, DNPEP, DOC2A, DOCK8, DOLPP1, DPF3, DPH2, DPP8, DPY19L2, DPY30, DRC9, DSG1, DUT, DYDC1, DYNC2I1, DYNLT2, DYRK1A, DYRK1B, DYRK3, DZANK1, DZIP1, EBP, ECRG4, EDA, EFCAB10, EFCAB13, EFEMP2, EGLN2, EHMT1, EIF3M, EIF4E2, EIF4ENIF1, EIF5A, ELAPOR1, ELAVL4, ELF2, ELMO2, ELMO3, ELOF1, ELP2, ELP5, EME2, ENC1, ENPP1, ENTPD7, EOGT, EPHA10, EPHX1, EPS8, ERCC1, ERFE, ERI3, ERMARD, EXD1, EXD2, EXOC7, EXOSC9, EXT2, FAM177A1, FAM186B, FAM216A, FAM229A, FAM3A, FANCB, FBXL13, FBXL14, FBXO44, FBXW10, FES, FIBCD1, FIBP, FLACC1, FMC1, FMN1, FMR1, FNDC1, FRS3, FSD1, FSIP2, FUNDC2, FUT8, G2E3, G3BP1, GAA, GALNT11, GALNTL5, GARIN1B, GARIN5B, GBP2, GDF11, GEMIN2, GGA1, GGN, GIT2, GJB2, GKAP1, GLDC, GLIPR1L2, GLT8D1, GLYR1, GNAO1, GNAS, GNG2, GORASP1, GPN1, GPR137, GPR155, GPR158, GPRC5B, GPSM3, GPX4, GPX8, GRAMD1B, GRIA3, GRID2, GSTM1, GSTT4, GSTZ1, H2AC6, H2AJ, H2AZ1, HACE1, HAGH, HAUS4, HDIP1, HEMK1, HIF3A, HIGD1A, HLA-DPB1, HLCS, HMGA2, HNRNPM, HOATZ, HOXA4, HOXC9, HPCAL1, HS1BP3, HSD17B10, HSD17B4, HSPA12A, HSPA4L, HTRA1, HVCN1, HYOU1, IDE, IFT122, IFT172, IFT20, IFT22, IFT74, IFTAP, IGF1R, IGFBP2, IKZF1, IKZF5, IL15, IL33, IL4I1, IMMT, IMPA2, INO80C, INO80E, INPP5B, INTS6L, IPO5, IQGAP2, IQUB, ISG20L2, ITPRID2, ITPRIP, ITPRIPL1, JHY, KATNAL2, KCNC4, KCNE1, KCNG3, KCNJ10, KCNMA1, KCNN4, KCNT2, KCTD19, KCTD20, KDM5B, KEAP1, KIAA0586, KIAA1217, KIF5C, KIF6, KLF11, KLF4, KLHDC10, KLK15, KMT2E, KNDC1, KPNA5, KRI1, LACTB, LAMB4, LBH, LECT2, LEKR1, LETM2, LGALS8, LIAT1, LIG1, LILRB2, LIN54, LIPE, LIPT1, LMTK3, LOXHD1, LOXL1, LPAR6, LPXN, LRFN3, LRP8, LRRC20, LRRC27, LRRC39, LRRFIP2, LRWD1, LYAR, LYNX1, MAEA, MAGEB1, MAGEB16, MAGEC3, MAGI1, MAGI2, MAK, MAN2B2, MAP4, MAP6, MAPK10, MAPK7, MAPK8, MAPT, MARK4, MATR3, MCRIP2, MDH1B, MEA1, METAP1D, MGA, MGAT4C, MIDEAS, MINAR1, MISFA, MITF, MKI67, MMRN1, MPC2, MPDZ, MPP7, MRM2, MRPL11, MRPL43, MRPS16, MRPS25, MRRF, MS4A14, MTERF1, MTHFD2L, MTMR3, MTRF1L, MTURN, MUC19, MVK, MYCBPAP, MYH14, MYH3, MYL12B, MYO1G, MYRF, NAA10, NAA40, NADK2, NAPRT, NDE1, NDUFAF1, NDUFAF3, NDUFAF7, NDUFB5, NDUFS5, NECAB3, NEK10, NEK4, NEK6, NELL2, NFATC1, NFATC2, NFE2L1, NFS1, NGEF, NGF, NHS, NLRC4, NLRP1, NLRP11, NMNAT3, NMT1, NOL4L, NOMO3, NOS3, NOVA2, NRGN, NRL, NRM, NSD2, NSD3, NT5C3B, NTHL1, NTPCR, NUP155, NUP210L, OAZ3, ODAD2, ODAD4, ODF2, OPN3, OR3A2, OR7C1, OR8G5, OSBP2, OSBPL10, OSBPL2, OSTM1, OTUD6B, OXSM, PAAF1, PACRG, PAIP1, PAIP2, PAQR4, PARN, PBX1, PC, PCBP2, PCGF5, PCID2, PCK2, PCOLCE2, PCSK2, PCYT2, PDE7B, PDILT, PDSS1, PDXK, PELP1, PFKP, PGAP4, PGM3, PHACTR3, PHC1, PHF7, PHKG2, PHLDB3, PHLPP2, PHTF1, PIAS2, PIERCE1, PIGX, PIH1D2, PITRM1, PKD2L2, PKHD1, PKIG, PLA2G4B, PLA2G6, PLAAT5, PLCL2, PLEKHO1, PLPP4, PLXDC1, PLXDC2, PML, PMPCA, POLD3, POLR2D, POLR3H, PPARD, PPIL3, PPP1CC, PPP1R1C, PPP3CC, PPP6C, PRCP, PREX1, PRMT2IP, PROSER3, PRPF31, PRPF40A, PRR7, PRSS55, PRXL2B, PSD3, PSEN1, PSIP1, PSMA4, PSMD6, PTAFR, PTBP2, PYCR2, QRICH1, QRSL1, RAB30, RAB34, RABGAP1L, RABL2A, RAD51, RAD9B, RAE1, RALGPS2, RANBP10, RASGRF2, RBBP5, RBM24, RBPMS, RETREG2, RFC4, RFX3, RHOJ, RIBC1, RILPL1, RIMS1, RIN3, RINT1, RMND1, RMND5B, RNF111, RNF126, RNF150, RNF185, RNF220, RNF6, RNFT1, ROPN1B, RPA3, RPGRIP1, RPL23A, RPP30, RPS27L, RPS6KA6, RPUSD2, RRBP1, RRP15, RTN2, RUVBL2, S100A13, SAMD13, SAMD4A, SAMD8, SCFD2, SCN3A, SELENOS, SELENOV, SEMA3A, SEMA4C, SENP1, SEPTIN5, SERF1B, SERPINB6, SFXN3, SGCA, SGK3, SH3GL3, SH3GLB1, SHCBP1L, SIGLECL1, SIRT7, SIX1, SKA1, SLC16A3, SLC25A14, SLC25A17, SLC25A19, SLC26A5, SLC26A8, SLC2A14, SLC2A5, SLC30A3, SLC35A3, SLC35E4, SLC38A5, SLC39A13, SLC43A1, SLC44A2, SLC44A3, SLC49A3, SLC4A7, SLC66A2, SLC6A16, SLC7A7, SLC9B1, SLFN11, SMARCD3, SMC6, SMIM36, SNAP91, SNTG1, SNX14, SNX19, SNX25, SNX5, SNX8, SORBS3, SOS2, SOX15, SOX5, SPAG1, SPAG16, SPAG4, SPAG6, SPAG9, SPAM1, SPATA31A7, SPATA4, SPATA6L, SPATA9, SPDYE5, SPEG, SPIDR, SRCIN1, SRRT, SSBP4, SSH1, SSRP1, ST6GAL1, ST7L, STAMBPL1, STAR, STARD10, STK25, STK33, STPG1, STUM, STXBP2, STXBP5L, STYXL1, SUCLG2, SUGCT, SULT1A4, SUPT4H1, SVIL, SWAP70, SYNM, TACC3, TAF1C, TAGLN, TBC1D14, TBC1D31, TBL1X, TBL2, TBP, TBPL1, TBX15, TCF12, TCF3, TCP10L, TCP11, TCTN3, TDRD10, TDRKH, TECTA, TEKT1, TENT4B, TENT5D, TEP1, TEPSIN, TEX2, TFG, TFIP11, THRA, TIMD4, TIMM50, TIRAP, TKT, TLCD3B, TLR5, TM2D1, TMBIM4, TMCO2, TMCO6, TMEM132B, TMEM144, TMEM164, TMEM177, TMEM219, TMEM45B, TMEM63B, TMEM97, TMLHE, TMPRSS12, TNFRSF11A, TOMM22, TOP2A, TRABD2A, TRAPPC11, TRAPPC12, TRAPPC5, TREM2, TRERF1, TRIM14, TRIM17, TRIM6, TRIM69, TRIM9, TRIT1, TRPV1, TSC1, TSEN2, TSKS, TSPY2, TSPY4, TTBK2, TTC16, TTLL5, TTLL7, TTLL9, TUBA1C, TUT7, TXNL4A, UBAC2, UBE2B, UBE2D1, UBE2J2, UBE2U, UBE2W, UBXN11, UFL1, UGT2B7, UGT3A1, UHRF2, UNC45A, USH1C, USP30, USP32, USP48, USP6, UTRN, VANGL1, VRK3, VSTM2A, VWA8, VWCE, WASF1, WDR1, WDR17, WDR4, WDR73, WDR93, WDR97, WIZ, WTIP, XIAP, YBX2, YBX3, YPEL5, YTHDF3, YY1AP1, ZAN, ZBED1, ZBTB10, ZBTB3, ZBTB46, ZDHHC19, ZDHHC3, ZFP1, ZFP90, ZNF107, ZNF124, ZNF185, ZNF217, ZNF226, ZNF233, ZNF248, ZNF274, ZNF292, ZNF302, ZNF318, ZNF319, ZNF331, ZNF334, ZNF362, ZNF417, ZNF419, ZNF462, ZNF473, ZNF502, ZNF530, ZNF559-ZNF177, ZNF577, ZNF596, ZNF649, ZNF677, ZNF683, ZNF692, ZNF695, ZNF821, ZNF827, ZNHIT3, ZSCAN31

Column: LSA-2022-01633_TableS8.xlsx-SCOvsSPG-Table_S8_List_of_DTU_genes_between_Sertoli_cell-only_phenotype_vs_spermatogonial_arrest_groups; LSA-2022-01633_TableS8.xlsx-SCOvsSPG-Unnamed_4
Genes (1096): AARS1, AASS, ABCA1, ABCA13, ABCA6, ABCC4, ABCD1, ABCF2, ABCF3, ABCG2, ABRAXAS1, ACAA2, ACADVL, ACAN, ACBD4, ACLY, ACOT13, ACOT7, ACOX2, ACY1, ADAMTS10, ADAMTS17, ADAMTSL2, ADAR, ADARB1, ADH5, AEBP2, AFAP1L1, AGAP3, AGK, AGMO, AGPS, AHCTF1, AHRR, AHSA1, AIFM3, AK2, AK4, AKR1E2, AKT1, AKTIP, ALDH3A2, ALG11, ALG2, ALKBH4, AMFR, ANAPC10, ANAPC15, ANAPC16, ANG, ANKFY1, ANKIB1, ANKRD12, ANKRD26, ANKRD28, ANKRD36, ANKRD42, ANKRD62, ANO2, ANP32A, ANXA2, AOPEP, AP1G2, AP2M1, AP4E1, APBA3, APBB3, APOBEC3B, APOLD1, APP, ARFIP2, ARHGAP21, ARHGAP22, ARHGAP6, ARHGEF12, ARHGEF2, ARID1A, ARID3B, ARL1, ARL16, ARL6IP4, ARPC1B, ARPC4, ARPP19, ARSL, ART3, ARVCF, ASAH1, ASAH2B, ASAP1, ASB6, ASH2L, ASPG, ASTN2, ASZ1, ATAD2B, ATAD3A, ATF7-NPFF, ATG16L1, ATG4B, ATG9A, ATOSB, ATP13A3, ATP5F1C, ATP6V0D1, ATP6V1C1, ATP6V1G1, ATXN1, ATXN10, ATXN2, ATXN2L, ATXN7L2, BACC1, BAG5, BARX2, BBS9, BCCIP, BCL2L1, BCLAF3, BEND7, BFAR, BIRC3, BKGD, BMPR1A, BNIP2, BOLA2-SMG1P6, BPTF, BRSK2, BSG, BTBD7, BTD, C10orf67, C13orf42, C1QTNF9B, C1S, C2CD2L, C2orf92, C3, C5, C9orf72, CACNA1B, CACNA1C, CACNA1E, CALB2, CALCOCO2, CALD1, CALM1, CALU, CARD19, CARNS1, CAST, CBFA2T2, CBL, CCAR1, CCDC138, CCDC18, CCDC186, CCDC191, CCDC50, CCDC51, CCDC68, CCDC88A, CCDC88B, CCM2, CCNB2, CCND2, CCT3, CD302, CD46, CD59, CD63, CDC16, CDIP1, CDK13, CDK2AP1, CDKL2, CDKL5, CDYL2, CEACAM1, CECR2, CELF1, CELSR1, CENPA, CENPK, CEP104, CEP135, CEP164, CEP170, CEP250, CEP290, CEP295, CEP43, CEP78, CES3, CFAP44, CFAP68, CFI, CGN, CHCHD3, CHD1L, CHD3, CHD4, CHD8, CHD9, CHEK2, CHST10, CIART, CIITA, CLASP1, CLBA1, CLCN2, CLEC18C, CLINT1, CLK4, CLN5, CLN8, CLNS1A, CLU, CMTM1, CNIH3, CNKSR2, CNN2, CNNM3, COG4, COPZ1, COX4I1, COX6C, CPE, CPNE7, CPSF6, CPVL, CRACD, CRIPTO, CRTC1, CRYZL2P-SEC16B, CSDE1, CSK, CSMD3, CSNK1G3, CSRNP2, CSRP2, CTCFL, CTDSPL, CTSA, CTSB, CXCL3, CYB5A, CYLD, CYP17A1, CYTH1, DAAM1, DAAM2, DAB2IP, DACH1, DACT3, DCDC1, DCDC2, DCN, DCTN1, DDAH2, DDOST, DDX24, DDX3X, DDX5, DENND2B, DENND2C, DENND4A, DENND5A, DERL2, DERL3, DEUP1, DGCR6L, DGKI, DHRS4L2, DHX36, DIAPH3, DIS3, DIS3L, DIXDC1, DMGDH, DMRTC1B, DNAH3, DNAI1, DNAI2, DNASE1L1, DNM2, DOCK4, DPH7, DPP3, DRC10, DSC2, DSE, DUT, DYNC1H1, DYNC1I2, DYRK1A, DYSF, EDARADD, EDF1, EED, EEF1A1, EEF1AKMT1, EEF2, EFEMP1, EFHB, EFNA4, EGFL7, EGLN1, EHBP1, EHMT1, EHMT2, EIF1AX, EIF3E, EIF3L, EIF4A2, EIF4B, EIF4E, EIF4G1, EIF4G2, EIF5B, ELL3, ELMO2, ELOB, ELOC, ELOVL7, EMC2, EMILIN2, EML4, EMSY, ENO1, EP300, EP400, EPPIN, EPS15L1, ERCC2, ERCC8, ERI1, ERVW-1, ESCO1, ETFA, ETS1, EVI5, EVL, EXOC6, EXOSC3, FADS2, FAHD1, FAM131A, FAM135A, FAM153A, FAM161B, FAM193A, FAN1, FANCE, FANCL, FARP2, FBLN1, FBRSL1, FBXO21, FBXO7, FECH, FER, FGD4, FGD5, FGD6, FGFR3, FGGY, FIP1L1, FKBP15, FLNA, FLNB, FMN1, FMR1NB, FOLH1, FOXJ3, FOXO3B, FPGT-TNNI3K, FRMPD3, FSTL4, FSTL5, FUBP1, FUS, G3BP1, GAB1, GAB3, GARNL3, GARRE1, GARS1, GBF1, GCNT2, GDPD5, GGTA1, GIPC1, GIT2, GJC1, GLB1L3, GLCE, GLMP, GNAQ, GNE, GOLGA4, GOLGB1, GPAT4, GPC3, GPR108, GPR137, GPRASP3, GPS2, GREB1L, GRK4, GSTK1, GSTM4, GTF2A2, GTF2I, GTF3C1, GTPBP2, GTPBP8, H2BC6, H3C6, HACD4, HADHA, HADHB, HARS1, HDAC9, HDC, HECTD2, HEG1, HEMK1, HERC5, HEXB, HEXD, HIBCH, HK2, HLA-DPA1, HLA-F, HMGN5, HMGXB4, HNMT, HNRNPA3, HNRNPAB, HNRNPC, HNRNPD, HNRNPDL, HNRNPK, HNRNPL, HNRNPU, HNRNPUL1, HOPX, HPRT1, HSD17B4, HSD17B7, HUWE1, IFI30, IFT172, IFT81, IGF2BP1, IGSF1, IKZF2, IL17RA, IL1R2, ILF3, ILRUN, INTS8, IQSEC2, IRF6, ISCA2, ISG20, ISG20L2, ISYNA1, ITGB3BP, ITPK1, JDP2, KAT6A, KCNIP4, KCNJ15, KCNJ3, KCNMB4, KCTD17, KDM1B, KDM5C, KDM5D, KIDINS220, KIF18B, KIF20B, KIF21B, KIF26A, KIF6, KIF7, KLF6, KLHDC2, KMT2A, KMT2C, KMT2E, KPNA2, KRT17, KTN1, LAMB2, LAMTOR1, LAMTOR3, LAMTOR5, LAP3, LARGE1, LDB3, LDHA, LDHB, LDLRAP1, LECT2, LFNG, LINGO2, LIPG, LMBR1, LMBRD1, LMF1, LMO4, LNX2, LOXL3, LPAR1, LPO, LPP, LPXN, LRCH3, LRP12, LRRC36, LRRC37A, LRRN2, LSM6, MACF1, MACROD2, MAD2L1, MAEL, MAGEA4, MAGED1, MAGED2, MALT1, MAP3K4, MAP4K3, MAP4K4, MAP7D1, MAPT, MARK1, MARK2, MARVELD2, MCC, MCM4, MCM8, MEAF6, MECOM, MECR, MED12, MED15, MED25, MED27, MEFV, MEIOB, MESD, METTL25, MFGE8, MFN2, MGAT4A, MGAT5B, MGST1, MICAL1, MINDY1, MIPOL1, MLH1, MLLT6, MMAB, MMP24OS, MMS22L, MOBP, MORC3, MRPL49, MRPS27, MRPS5, MRTFA, MS4A3, MSL1, MTA3, MTERF4, MTMR11, MTMR8, MYBPC1, MYD88, MYG1, MYH14, MYH7B, MYL6B, MYO10, MYO6, MYO9B, MYSM1, MYT1L, N4BP2L1, N4BP2L2, NAALAD2, NAALADL2, NABP1, NAPB, NAV1, NAV3, NBPF26, NDUFAF6, NDUFB5, NDUFS1, NDUFV3, NEK1, NEK9, NF1, NF2, NFASC, NFATC4, NFIC, NGLY1, NHLRC3, NHS, NHSL1, NIBAN2, NIPA1, NLGN3, NLK, NME4, NME6, NONO, NOS1AP, NOTCH2, NOTCH2NLA, NPEPL1, NPEPPS, NPRL2, NR3C1, NR3C2, NR5A1, NRBP2, NSF, NSFL1C, NT5C3B, NTPCR, NUP35, NUP50, NWD1, NXN, OAZ1, OAZ2, OCIAD1, ODF2, OGG1, OLA1, OMA1, OPN3, OR2AT4, ORAI3, OSGEP, OTUD6B, OVGP1, OXA1L, PABPC4, PABPN1, PAK6, PALS1, PAPLN, PAPPA2, PARK7, PARP10, PARP11, PARP15, PARP6, PAXBP1, PBX3, PCBP2, PCBP4, PCDHA12, PCDHGB4, PCED1B, PCLO, PCSK6, PDCD2, PDE1A, PDE5A, PDE8B, PDSS2, PDZD8, PEG3, PELP1, PEX19, PEX3, PHF1, PHF3, PHF6, PHTF1, PIEZO2, PIGN, PIK3R3, PIN4, PITRM1, PIWIL2, PKP4, PLCB4, PLEKHA5, PLEKHA7, PLEKHG1, PLEKHG4B, PLOD2, PMF1-BGLAP, PMFBP1, PML, PMS2, PNLDC1, POC5, POLG, POLK, POLQ, POLR1C, POLR2E, POLR2M, POLR3E, POT1, POTEF, POU2F1, PPAN, PPARG, PPFIBP2, PPHLN1, PPIA, PPM1G, PPM1M, PPP1R7, PPP4R1, PPP6R3, PRDM16, PRKAA2, PRKACA, PRKAG2, PRKAR1B, PRMT2, PRR14, PRR5, PRXL2A, PSAP, PSD4, PSEN1, PSMA2, PSMA4, PSMB2, PSMC3IP, PSMC4, PSMD1, PTCH2, PTPN12, PTPN21, PTPN5, PTPRG, PTS, PYGO1, QKI, QSOX2, RAB11A, RAB3IP, RAB40C, RAB4B, RABGGTB, RABL2B, RAD17, RAE1, RALGAPB, RAN, RANGRF, RAPGEF3, RAPGEF6, RASA4B, RASAL1, RASAL2, RBBP7, RBFOX2, RBFOX3, RBM24, RBM26, RCAN1, RCN2, RCOR3, RDX, REELD1, RELL2, REV1, REXO5, RFC3, RFT1, RFX7, RGL2, RGPD1, RGS19, RGS3, RHOT2, RIPOR3, RIT1, RLIG1, RMI1, RNF130, RNF17, RNF212, RNF38, RNF7, RNMT, RPGR, RPL15, RPL27A, RPL37A, RPL4, RPL8, RPLP1, RPS10-NUDT3, RPS16, RPS27A, RPS27L, RPS6KA3, RSF1, RSL1D1, RSL24D1, RSPH10B2, RUBCNL, RYK, SAMD12, SAMHD1, SANBR, SARDH, SART3, SAT2, SAXO4, SC5D, SCAMP3, SCLT1, SCN8A, SCNN1B, SDC3, SDHA, SDHC, SDK2, SEC22C, SEC62, SECISBP2, SERAC1, SERF2, SERPINA5, SETBP1, SETD1B, SETD9, SF3A3, SFMBT2, SGK1, SGK3, SH3BP1, SH3D19, SH3GLB1, SH3GLB2, SHANK3, SHC3, SHFL, SHMT1, SHPRH, SIPA1, SKA2, SLAIN2, SLC15A3, SLC16A14, SLC24A1, SLC25A12, SLC25A16, SLC25A17, SLC25A20, SLC25A53, SLC30A6, SLC35A3, SLC4A7, SLC66A3, SLC6A6, SLC75A1, SLC8A1, SLC9A1, SLCO2B1, SLFN13, SLIRP, SLTM, SMAP1, SMARCA4, SMARCC1, SMARCC2, SMARCD1, SMC2, SMC5, SMIM14, SMUG1, SNAP47, SNCAIP, SNED1, SNRPA1, SNRPD1, SNRPD2, SNX1, SNX6, SOAT1, SON, SORD, SP140L, SP4, SPARC, SPECC1, SPOUT1, SPTB, SPTBN4, SRA1, SRGAP3, SRI, SRP54, SSU72, ST3GAL3, ST6GALNAC4, STAC2, STAU1, STEAP2, STK31, STK33, STMN1, STOML1, STRN4, STXBP1, STYX, SUN1, SUN2, SYK, SYMPK, SYN1, SYN2, SYNPO, SYNPO2, SYT14, TADA3, TAF15, TAF4, TATDN3, TBC1D1, TBC1D14, TBC1D8B, TBCB, TBCCD1, TBCK, TBL1Y, TBL3, TBX18, TCF7, TCTN2, TDRD1, TDRKH, TENM4, TES, TESK2, TEX14, TEX26, TFG, TGM1, THBS2, THOC3, THUMPD2, THY1, TIE1, TINF2, TIPE3, TKT, TM2D1, TMED7-TICAM2, TMEM135, TMEM178B, TMEM204, TMEM41B, TMEM80, TMEM97, TMEM98, TMLHE, TNFAIP2, TNFAIP8, TNFRSF1B, TNFSF10, TNFSF4, TNPO1, TOM1, TOMM22, TP63, TPST1, TRAPPC1, TRIM50, TRIM6, TRMT112, TRMT9B, TRPV3, TRRAP, TSC1, TSC2, TSEN15, TSEN34, TTC7B, TTC8, TTF1, TTYH1, TUBD1, TUBGCP2, TVP23B, TXK, TXNL4A, TYMS, UBA52, UBE2E1, UBE2G1, UBE2H, UBE2I, UBE2V1, UBE3A, UBN2, UBTF, UBXN1, UBXN7, UNC119, UNC5B, UNG, UPB1, UQCRC2, USF2, USP11, USP16, USP38, USP42, USP53, UTY, VPS26A, VPS26C, VPS28, VPS36, VPS50, VPS53, VTI1B, VWA1, WAPL, WASHC2A, WDR19, WDR20, WDR25, WDR35, WDR76, WDR97, WLS, WNK1, WNK2, WWOX, XPO7, XRN1, YAF2, YWHAZ, YY1, ZBED1, ZBTB25, ZBTB34, ZC3H11A, ZDHHC15, ZDHHC16, ZEB2, ZFP90, ZFYVE9, ZHX3, ZKSCAN1, ZMYM6, ZMYND11, ZNF133, ZNF140, ZNF160, ZNF184, ZNF207, ZNF222, ZNF24, ZNF280D, ZNF318, ZNF32, ZNF329, ZNF44, ZNF444, ZNF45, ZNF483, ZNF577, ZNF691, ZNF717, ZNF76, ZNF771, ZNF778, ZNF793, ZNF846, ZNF85, ZNRD2, ZSCAN2, ZSWIM7, ZSWIM8

Column: LSA-2022-01633_TableS6.xlsx-SPDvsNormal-Table_S6_List_of_DEGs_between_round_spermatid_arrest_vs_control_groups
Genes (501): ABCB1, ABHD1, ABHD16B, ACAP1, ACOT13, ACP4, ACR, ACSL1, ACTRT3, ADAM20, ADAM21, ADAM7, ADO, ADTRP, AGT, AKAP1, AKAP19, AKNA, AKR1D1, ALK, ALKBH7, AMZ1, ANKEF1, ANKUB1, ANO1, ANO2, ANTKMT, APH1B, ARHGAP9, ARL13A, ARL4A, ARMCX5-GPRASP2, ARMH1, ASNS, ATAD1, ATP6V1E2, B4GALNT3, BACH2, BAG5, BCL2L14, BOLA2, BPIFB1, BTBD16, C10orf105, C11orf42, C11orf71, C12orf60, C15orf61, C16orf78, C19orf67, C1QL4, C1orf105, C20orf144, C4orf36, C5orf52, C9orf50, CA12, CA2, CA3, CACNA1C, CATSPER3, CATSPERT, CBY3, CCDC141, CCDC159, CCDC179, CCDC187, CCDC200, CCDC27, CCDC91, CCNY, CCSER2, CD37, CD55, CDC14A, CDHR2, CDRT4, CEMP1, CEP112, CEP170, CEP295NL, CES1, CFAP107, CFAP184, CFAP263, CFAP36, CFAP68, CFAP97D1, CHST1, CHST5, CIBAR1, CIMAP1B, CIMAP1D, CIMIP1, CIMIP2A, CIMIP6, CLCN1, CLDND2, CLIC5, CLIP4, CLMN, CLPB, CLXN, CMTM1, CNBD2, CNIH2, CNTN2, COIL, COL22A1, COL25A1, COL9A1, COL9A3, CPLX2, CPNE8, CPTP, CSNK2A2IP, CST8, CXCL16, CXXC5, CYB5R4, DCAF1, DCDC2C, DCUN1D1, DGCR6, DGKG, DGKI, DHX57, DMBT1, DNAJC18, DNAJC28, DNAJC4, DNAJC5B, DNALI1, DOK6, DPF3, DRD3, DSG1, DUSP15, DYRK4, EHD1, ELAPOR1, ELAVL4, ENAM, ENKUR, ENOX1, EPHA1, ERFE, ERGIC2, ERICH6, ESRP2, EVA1C, EVX2, FAM161B, FAM186A, FAM229B, FAM81B, FBXL14, FBXO39, FDX2, FER1L5, FHAD1, FICD, FLT1, FNDC4, FOXB1, FOXO6, FREM1, FREY1, FRMD3, FSCB, FSCN3, FUZ, FZD9, GALNTL5, GARIN1A, GARIN5A, GBP5, GCKR, GCNT3, GDPD5, GEMIN4, GFRA2, GGTLC1, GIT1, GLRX2, GLT1D1, GLT6D1, GMNC, GNG3, GPR135, GPX4, GRID2, GSG1, GSTO2, GUCY2D, H2AB1, H2AJ, HBA1, HBA2, HBB, HBZ, HDAC11, HEMGN, HEXIM2, HHLA2, HIP1, HK1, HNF4A, HPCA, HSPA1L, HSPB9, HYAL3, ICA1, IFT57, IGLL1, IGSF10, IGSF11, IL13, IL20RA, IL23R, INPP4B, IQCN, ISG20L2, ISLR2, ITGA2B, ITPKA, IZUMO3, JRKL, JUP, KCNJ16, KCNV2, KIF21B, KLK5, KRT15, KRT72, KRT85, LAMP3, LARP6, LATS2, LECT2, LHX4, LIPE, LMNTD2, LMTK3, LNPK, LNX1, LOC122539214, LOC730098, LOXHD1, LRFN4, LRP2BP, LRRC34, LRRC56, LRRC7, LRRC71, LRRC8B, LRRD1, LRRIQ4, LSMEM2, LYL1, LYLDT1, LYSMD2, MAK, MAPRE3, MAPT, METTL27, MEX3C, MEX3D, MFSD6L, MICOS13, MINAR1, MISFA, MLC1, MORN2, MORN3, MOSPD3, MPIG6B, MPP7, MROH2B, MROH7, MS4A8, MTFR1, MTX1, MUC19, MUCL3, MYBPC3, MYG1, MYO3B, NAA80, NBPF15, NBPF8, NDNF, NDRG3, NEBL, NFKBIB, NOXO1, NSUN4, NT5DC4, NUTM2E, OAZ3, ODF2, OSER1, OSGIN1, OTOG, OTOP2, OTUB2, OVCH1, OXCT2, PAOX, PAQR9, PARD6A, PAX3, PCBP4, PDE1C, PDE4A, PDF, PDK1, PDYN, PDZD8, PFKP, PHLDA3, PHOSPHO1, PIERCE2, PIEZO2, PLAAT5, PLAC8L1, PLCL1, PLEKHM2, PLSCR2, PMFBP1, POGLUT2, POM121L12, POPDC3, POU2AF3, PPARGC1A, PPP1R36, PPP2R2B, PRMT2IP, PROCA1, PRR16, PRR22, PRSS56, PSMF1, PSMG1, PTH1R, PZP, QRICH2, RAB11FIP4, RAB11FIP5, RAB3IL1, RAB3IP, RANGAP1, RASSF8, RBP5, RCC1, REM2, RETREG1, RFPL4AL1, RFTN1, RFX1, RGS6, RIBC1, RIMBP3, RIPPLY2, RMDN2, RNF133, RNF148, RPL36A, RPP38, RSPH6A, RUNX2, SAMD4A, SAXO4, SCIN, SCML4, SCN5A, SEMA5A, SERF1A, SERF1B, SETD9, SH3GL3, SH3RF2, SLC10A6, SLC16A7, SLC22A15, SLC25A2, SLC39A13, SLC49A3, SLC66A2, SLC6A5, SLCO1C1, SLIT3, SMKR1, SMYD1, SNCAIP, SNTG1, SORBS3, SPACA9, SPATA18, SPATA20, SPATA21, SPATA24, SPATA31E1, SPATA6, SPATC1, SPATS1, SPDYE10, SPMIP1, SPMIP11, SPMIP3, SPMIP4, SPMIP5, SPMIP6, SPMIP8, SRGAP2C, SRRM5, ST14, ST6GALNAC2, STARD10, STARD6, STPG3, STPG4, SUN3, TAFA2, TBC1D3B, TCP11, TEKT2, TEKTIP1, TENT5C, TEX26, TEX46, TEX47, TFAM, TGM7, THAP2, TLCD3A, TMEM120A, TMEM202, TMEM215, TMEM53, TMEM89, TMPRSS2, TMPRSS4, TMPRSS7, TNC, TNFRSF10C, TNR, TOGARAM2, TP53TG5, TP73, TPK1, TPPP3, TRABD2A, TREH, TREML2, TRHDE, TRIM13, TRIM36, TRIM42, TRPM1, TRPS1, TSPAN1, TTC23L, TTLL10, TTLL2, TTLL6, TUBA4A, TUBA8, TYR, UBN2, UBQLNL, UGT3A2, UNC45B, USH1G, USP25, VARS1, VCF1, VEPH1, VSIR, VWA3A, VWA5B1, WBP2NL, WDR53, WFDC3, WFDC5, WSCD1, YPEL4, ZAR1, ZC2HC1B, ZDHHC3, ZMYND12, ZMYND15, ZNF222, ZNF223, ZNF233, ZNF433, ZNF628, ZNF688, ZNF706, ZNHIT2, ZSCAN31

Column: LSA-2022-01633_TableS6.xlsx-SPDvsNormal-Unnamed_1
Genes (501): ABCB1, ABHD1, ABHD16B, ACAP1, ACOT13, ACP4, ACR, ACSL1, ACTRT3, ADAM20, ADAM21, ADAM7, ADO, ADTRP, AGT, AKAP1, AKAP19, AKNA, AKR1D1, ALK, ALKBH7, AMZ1, ANKEF1, ANKUB1, ANO1, ANO2, ANTKMT, APH1B, ARHGAP9, ARL13A, ARL4A, ARMCX5-GPRASP2, ARMH1, ASNS, ATAD1, ATP6V1E2, B4GALNT3, BACH2, BAG5, BCL2L14, BOLA2, BPIFB1, BTBD16, C10orf105, C11orf42, C11orf71, C12orf60, C15orf61, C16orf78, C19orf67, C1QL4, C1orf105, C20orf144, C4orf36, C5orf52, C9orf50, CA12, CA2, CA3, CACNA1C, CATSPER3, CATSPERT, CBY3, CCDC141, CCDC159, CCDC179, CCDC187, CCDC200, CCDC27, CCDC91, CCNY, CCSER2, CD37, CD55, CDC14A, CDHR2, CDRT4, CEMP1, CEP112, CEP170, CEP295NL, CES1, CFAP107, CFAP184, CFAP263, CFAP36, CFAP68, CFAP97D1, CHST1, CHST5, CIBAR1, CIMAP1B, CIMAP1D, CIMIP1, CIMIP2A, CIMIP6, CLCN1, CLDND2, CLIC5, CLIP4, CLMN, CLPB, CLXN, CMTM1, CNBD2, CNIH2, CNTN2, COIL, COL22A1, COL25A1, COL9A1, COL9A3, CPLX2, CPNE8, CPTP, CSNK2A2IP, CST8, CXCL16, CXXC5, CYB5R4, DCAF1, DCDC2C, DCUN1D1, DGCR6, DGKG, DGKI, DHX57, DMBT1, DNAJC18, DNAJC28, DNAJC4, DNAJC5B, DNALI1, DOK6, DPF3, DRD3, DSG1, DUSP15, DYRK4, EHD1, ELAPOR1, ELAVL4, ENAM, ENKUR, ENOX1, EPHA1, ERFE, ERGIC2, ERICH6, ESRP2, EVA1C, EVX2, FAM161B, FAM186A, FAM229B, FAM81B, FBXL14, FBXO39, FDX2, FER1L5, FHAD1, FICD, FLT1, FNDC4, FOXB1, FOXO6, FREM1, FREY1, FRMD3, FSCB, FSCN3, FUZ, FZD9, GALNTL5, GARIN1A, GARIN5A, GBP5, GCKR, GCNT3, GDPD5, GEMIN4, GFRA2, GGTLC1, GIT1, GLRX2, GLT1D1, GLT6D1, GMNC, GNG3, GPR135, GPX4, GRID2, GSG1, GSTO2, GUCY2D, H2AB1, H2AJ, HBA1, HBA2, HBB, HBZ, HDAC11, HEMGN, HEXIM2, HHLA2, HIP1, HK1, HNF4A, HPCA, HSPA1L, HSPB9, HYAL3, ICA1, IFT57, IGLL1, IGSF10, IGSF11, IL13, IL20RA, IL23R, INPP4B, IQCN, ISG20L2, ISLR2, ITGA2B, ITPKA, IZUMO3, JRKL, JUP, KCNJ16, KCNV2, KIF21B, KLK5, KRT15, KRT72, KRT85, LAMP3, LARP6, LATS2, LECT2, LHX4, LIPE, LMNTD2, LMTK3, LNPK, LNX1, LOXHD1, LRFN4, LRP2BP, LRRC34, LRRC56, LRRC7, LRRC71, LRRC8B, LRRD1, LRRIQ4, LSMEM2, LYL1, LYLDT1, LYSMD2, MAK, MAPRE3, MAPT, METTL27, MEX3C, MEX3D, MFSD6L, MICOS13, MINAR1, MISFA, MLC1, MORN2, MORN3, MOSPD3, MPIG6B, MPP7, MROH2B, MROH7, MS4A8, MT-ATP8, MT-ND3, MTFR1, MTX1, MUC19, MUCL3, MYBPC3, MYG1, MYO3B, NAA80, NBPF15, NBPF8, NDNF, NDRG3, NEBL, NFKBIB, NOXO1, NSUN4, NT5DC4, NUTM2E, OAZ3, ODF2, OSER1, OSGIN1, OTOG, OTOP2, OTUB2, OVCH1, OXCT2, PAOX, PAQR9, PARD6A, PAX3, PCBP4, PDE1C, PDE4A, PDF, PDK1, PDYN, PDZD8, PFKP, PHLDA3, PHOSPHO1, PIERCE2, PIEZO2, PLAAT5, PLAC8L1, PLCL1, PLEKHM2, PLSCR2, PMFBP1, POGLUT2, POM121L12, POPDC3, POU2AF3, PPARGC1A, PPP1R36, PPP2R2B, PRMT2IP, PROCA1, PRR16, PRR22, PRSS56, PSMF1, PSMG1, PTH1R, PZP, QRICH2, RAB11FIP4, RAB11FIP5, RAB3IL1, RAB3IP, RANGAP1, RASSF8, RBP5, RCC1, REM2, RETREG1, RFPL4AL1, RFTN1, RFX1, RGS6, RIBC1, RIMBP3, RIPPLY2, RMDN2, RNF133, RNF148, RPL36A, RPP38, RSPH6A, RUNX2, SAMD4A, SAXO4, SCIN, SCML4, SCN5A, SEMA5A, SERF1A, SERF1B, SETD9, SH3GL3, SH3RF2, SLC10A6, SLC16A7, SLC22A15, SLC25A2, SLC39A13, SLC49A3, SLC66A2, SLC6A5, SLCO1C1, SLIT3, SMKR1, SMYD1, SNCAIP, SNTG1, SORBS3, SPACA9, SPATA18, SPATA20, SPATA21, SPATA24, SPATA31E1, SPATA6, SPATC1, SPATS1, SPDYE10, SPMIP1, SPMIP11, SPMIP3, SPMIP4, SPMIP5, SPMIP6, SPMIP8, SRGAP2C, SRRM5, ST14, ST6GALNAC2, STARD10, STARD6, STPG3, STPG4, SUN3, TAFA2, TBC1D3B, TCP11, TEKT2, TEKTIP1, TENT5C, TEX26, TEX46, TEX47, TFAM, TGM7, THAP2, TLCD3A, TMEM120A, TMEM202, TMEM215, TMEM53, TMEM89, TMPRSS2, TMPRSS4, TMPRSS7, TNC, TNFRSF10C, TNR, TOGARAM2, TP53TG5, TP73, TPK1, TPPP3, TRABD2A, TREH, TREML2, TRHDE, TRIM13, TRIM36, TRIM42, TRPM1, TRPS1, TSPAN1, TTC23L, TTLL10, TTLL2, TTLL6, TUBA4A, TUBA8, TYR, UBN2, UBQLNL, UGT3A2, UNC45B, USH1G, USP25, VARS1, VCF1, VEPH1, VSIR, VWA3A, VWA5B1, WBP2NL, WDR53, WFDC3, WFDC5, WSCD1, YPEL4, ZAR1, ZC2HC1B, ZDHHC3, ZMYND12, ZMYND15, ZNF222, ZNF223, ZNF233, ZNF433, ZNF628, ZNF688, ZNF706, ZNHIT2, ZSCAN31
